Paper: PMC10695979
Source: Rummagene, which extracts columns of genes from supplementary tables. Genes are given as human symbols even where the study used another organism, and not in the table's order.

Column: mmc2.xlsx-string_interactions-Table_S2_140_genes_and_their_interaction_pairs_in_the_PPI_network
Caption: Multimedia component 2
Genes (121): ABCG2, ADAM12, ADAMTS16, ADAMTS19, ANG, ANLN, ARSJ, ATAD2, AURKA, BLM, BORA, BRIP1, BUB1B, CADM1, CCL2, CCNA1, CCNA2, CCNB1, CCNE2, CD52, CDC6, CDCA7L, CDK1, CDKN3, CENPA, CENPE, CENPF, CENPH, CENPK, CENPL, CENPU, CENPW, CEP55, CHAC2, CKAP2L, CSTA, DACH1, DDIAS, DEPDC1, DES, DHFR, DLGAP5, DTL, E2F8, EXO1, EYA2, EZH2, F13A1, FBXO5, FEN1, FGF13, FIRRM, GALNT12, GCNT1, GGH, GINS1, GLA, GREM2, HELLS, HJURP, HMMR, HYLS1, ISOC1, KIF11, KIF14, KIF15, KIF18A, KIF20A, KIF23, KIF2C, KIF4A, KMO, LMNB1, LRRC3B, MAD2L1, MCM10, MCM3, MELK, MND1, NCAPD2, NCAPG, NCAPG2, NCAPH, NDC80, NEK2, NUF2, NUSAP1, OIP5, OPN3, ORC6, PBK, PCNA, PGR, PIP5K1B, POLE2, PRC1, PRIM1, PTTG1, RACGAP1, RAD51AP1, RMI1, RRM2, RUMY1, S100A9, SACK1D, SERPINA3, SHCBP1, SMC2, SMC4, SPAG5, SPC25, SPDL1, TGFBI, TIPIN, TOP2A, TPX2, TRIP13, TTK, UBE2T, UHRF1, ZWILCH

Column: mmc2.xlsx-string_interactions-Unnamed_1
Caption: Multimedia component 2
Genes (121): ADAMTS19, ATAD2, AURKA, BLM, BORA, BRIP1, BUB1B, CCL2, CCNA1, CCNA2, CCNB1, CCNE2, CDC6, CDK1, CDKN3, CENPA, CENPE, CENPF, CENPH, CENPK, CENPL, CENPU, CENPW, CEP55, CKAP2L, CPM, DACH1, DDIAS, DEPDC1, DHFR, DLGAP5, DTL, E2F8, EXO1, EYA2, EZH2, FBXO5, FEN1, FGF13, FIRRM, GCNT1, GGH, GINS1, GLA, HELLS, HJURP, HMMR, ISOC1, KIF11, KIF14, KIF15, KIF18A, KIF20A, KIF23, KIF2C, KIF4A, KMO, LMNB1, MAD2L1, MCM10, MCM3, MELK, MMP7, MND1, NCAPD2, NCAPG, NCAPG2, NCAPH, NDC80, NEFM, NEK2, NLGN1, NPAS3, NUF2, NUSAP1, OIP5, OLFM4, OPN3, ORC6, PBK, PCNA, PDZK1, PGR, PIP5K1B, PMAIP1, POLE2, PRAME, PRC1, PRIM1, PTTG1, RACGAP1, RAD51AP1, RBM24, RMI1, RRM2, RUBCNL, RUMY1, S100A9, SACK1D, SCUBE2, SEMA3E, SERPING1, SHCBP1, SMC2, SMC4, SPAG5, SPC25, SPDL1, ST6GAL2, TIPIN, TOP2A, TPX2, TRIP13, TTK, TYROBP, UBE2T, UHRF1, VRK1, ZNF367, ZWILCH, ZWINT
